Paper: PMC9195374
Source: Rummagene, which extracts columns of genes from supplementary tables. Genes are given as human symbols even where the study used another organism, and not in the table's order.

Column: v1.xml-Table_6-Gene
Genes (25): ARG2, ATF3, CD55, CMKLR2, CTH, CXCL8, DDIT3, DNAJB9, HERPUD1, HMOX1, HSPA5, MAP1B, MAP1LC3B, NDRG1, NIBAN1, OSGIN1, SAT1, SERPINB8, SESN2, SLC1A4, SLFN5, TRIB3, TXNIP, UPP1, WIPI1

Column: v1.xml-Table_6-Gene_1
Genes (25): ANKDD1A, CCDC85C, CCNF, CXXC5, ESPL1, FASN, FGF18, GTSE1, H2AX, HMG20B, INCENP, LAMA5, LMNB2, NEURL1B, PIF1, PLEKHG3, PLK1, RGS3, SEMA4C, SEMA6B, SMAD6, STK11, TACC3, TIPE1, TRAF7
